Paper: PMC7201001
Gene lists read by software from the paper's tables and supplementary files (Rummagene). Names were converted to human gene symbols, whatever the organism studied; row order is not kept.

Column: fonc-10-00480.nxml--BER
Caption: The detailed profiles of 38 genes involved in eight DDR pathways are listed in **Table 1**  DDR gene panelMLH1MLH3MSH2MSH6PMS1PMS2
Genes (5): PARP2, PARP1, MUTYH, POLD1, POLE

Column: fonc-10-00480.nxml--FA
Caption: The detailed profiles of 38 genes involved in eight DDR pathways are listed in **Table 1**  DDR gene panelMLH1MLH3MSH2MSH6PMS1PMS2
Genes (6): PALB2, BRIP1, FANCA, RAD51C, BLM, FANCC

Column: fonc-10-00480.nxml--HRR
Caption: The detailed profiles of 38 genes involved in eight DDR pathways are listed in **Table 1**  DDR gene panelMLH1MLH3MSH2MSH6PMS1PMS2
Genes (10): RECQL4, RAD51, RAD51B, RAD50, WRN, BRCA2, BRCA1, NBN, RAD54L, RAD51D

Column: fonc-10-00480.nxml--MMR
Caption: The detailed profiles of 38 genes involved in eight DDR pathways are listed in **Table 1**  DDR gene panelMLH1MLH3MSH2MSH6PMS1PMS2
Genes (6): MLH3, MSH6, PMS2, MSH2, PMS1, MLH1
